Paper: PMC8016313
Source: Rummagene, which extracts columns of genes from supplementary tables. Genes are given as human symbols even where the study used another organism, and not in the table's order.

Column: pone.0248870.s002.xlsx-A375P-Unnamed_1; pone.0248870.s002.xlsx-SKMEL28-Unnamed_1
Caption: (XLSX)  Click here for additional data file
Genes (5): MICA, MICB, ULBP1, ULBP2, ULBP3
